Paper: PMC13576280
Gene lists read by software from the paper's tables and supplementary files (Rummagene). Names were converted to human gene symbols, whatever the organism studied; row order is not kept.

Column: 12987_2026_851_MOESM2_ESM.xls-Upregulated-protein-GeneName
Genes (35): HSD11B1, ADGRG1, CSF1, ICAM1, SERPINB2, GFPT2, ASB8, TNFAIP8, AMPD3, RELB, SOD2, TFPI2, TNFAIP2, CFB, NRP2, ZC3H12A, MUC13, TGIF1, TNFAIP3, TRAF1, NFKB2, USP46, MMP1, ABTB2, IRAK2, ETS1, NAMPT, CERS5, MMP3, KPNA7, RTTN, SLC39A14, TBC1D14, UBE2E1, PLEKHB2

Column: 12987_2026_851_MOESM2_ESM.xls-Downregulated-protein-GeneName
Genes (36): HMMR, GAP43, ZNF276, TMEM177, LBH, DIXDC1, GDPD3, CKMT1A, GLUL, RCE1, HSPB7, GDF5, HDIP1, F2R, ZNF689, GTF3C6, FZD7, FGD4, HDHD3, INPP5A, MANSC1, GLT8D2, NFKBIA, CAMK2N1, SLC48A1, ST6GALNAC3, JRKL, ARSA, CCN2, FADS2, BACE1, MACIR, ZMIZ2, WNT5B, PRRX2, CD320

Column: 12987_2026_851_MOESM3_ESM.xls-Upregulated-protein-GeneName
Genes (124): NAT9, CAPRIN2, ADM, EFNB1, ESRRA, AKAP12, SLC25A15, PPIC, ABI3BP, GLUL, SLC16A3, ZFP36L1, TSC22D3, GNG10, NEU3, RERE, IGFBP7, ZBTB17, RAPH1, AOX1, ITPRIP, DNAAF9, SERPINI1, ISG20, BMPER, SAA1, GLT8D2, ERRFI1, JRKL, SLC48A1, MT1X, ADAMTS15, MT2A, DENND11, KIAA1191, NAV2, FOXO3, RND3, XPA, GALNT15, FN1, CEBPB, IGFBP4, RUSC2, PTX3, PROCR, MACIR, FADS3, MYPN, IRS2, FGD4, TIGD2, FADS2, ALDH3B1, MIOS, FOXC2, ELL2, RIOK3, SEC14L2, RHOBTB3, TIPE3, DNAJB4, SIX1, AASDH, CCDC59, ANGPTL4, CEBPD, SLC6A8, NT5DC3, TBX3, ABLIM3, ZNF275, PMAIP1, FOXC1, TNC, PLPP3, PID1, ZNF276, PLPPR4, ITGA5, IL1R1, PLAAT3, CCN2, MAFF, PTPRJ, SMOX, PAN2, ZBED3, HOPX, PHF20, CDKN1A, NFIL3, MCL1, DERPC, ZFP36L2, POLD4, HIF1A, JADE1, UGP2, CAMK2N1, RHOB, WNT5B, ZMIZ2, ELK3, FKBP5, FLVCR2, SELENOH, VGLL3, TGFB2, FADS1, LGMN, USP35, GCNT1, TOP1, BICC1, AMD1, MBTPS2, RNF115, ZNF395, BNIP3, CCN1, NCOA3, F3, ZNF691

Column: 12987_2026_851_MOESM3_ESM.xls-Downregulated-protein-GeneName
Genes (159): UBE2C, CCDC71L, COL1A1, LAPTM4A, BRCA1, TMEM248, SQSTM1, TMEM102, IQCE, COL1A2, SEMA7A, PBX1, RPUSD1, ABHD2, BUB1, ITM2B, TRIM44, A2M, PLEKHB2, FTH1, SLC5A3, MT-CO3, ARL4C, SDR39U1, OAS1, MCM8, FLRT2, ECT2, MYBL1, MFAP3, FTL, IGFBP3, ATP8B1, HELLS, TENM3, ADGRG1, ATAD5, NUSAP1, NRIP3, VEGFC, PGAP6, CXXC5, MAMLD1, SLC26A2, ESPL1, F2, SEMA5A, DNAL1, C4orf46, MFGE8, OIP5, KIF20A, FAM111B, CDC20, SERPINC1, CDCA3, ESCO2, SERINC3, PLAU, SOX5, DLX1, C4B, TPX2, XYLT1, C1QL1, GJA1, ZBED8, SMIM26, SFRP1, PIDD1, TCF4, PCLAF, FAM180A, EPHA5, KIFC1, RPUSD4, NDFIP2, GJC1, SEMA6D, EZH2, TYMS, OTUD3, TSR2, TNFRSF11A, SLC7A8, MTCL2, FAM107A, CENPQ, CASP2, PPP1R15A, IFI44, DLX2, FAM111A, DSC1, CENPN, TFPI2, WDR76, AMY1A, RRM1, CKAP2, AURKB, EPHA4, CBY1, MYO10, FZD8, GINS4, CPA4, DHFR, SLC4A2, TNFRSF1A, ZNF503, ORC6, RGL1, NCOA4, MNX1, SOX9, PBX3, SLC6A15, CCNE2, NTN4, TBC1D16, ASF1B, PRC1, IL6ST, PIMREG, SGMS2, NLRP1, FST, MLLT11, ITIH2, CDC45, TXNL1, EDIL3, SEMA3A, IFFO1, PRR11, TIMM17A, NR3C1, F13A1, GMNN, PDGFRA, RRM2, SYT11, SCIN, FAT1, KIF11, AKAP7, RACGAP1, RASA4, NAA40, SERPINB2, FOXF2, BMERB1, TSPAN3, SECTM1, ITIH3, CDCA2, PRIM1, HAS2

Column: 12987_2026_851_MOESM4_ESM.xlsx-lncRNA-Target
Genes (105): PPFIBP1, ZNF451, ZNF287, C11orf58, EYA3, SLC7A2, DNAAF11, YAF2, ZNF678, SMIM14, KPNA6, MNT, ISCA1, MIEF1, AFAP1L1, ACVRL1, PANK2, MICAL3, EIF5A2, LRP3, MAU2, MTMR9, PIKFYVE, FRMD8, SOWAHC, DGKH, ANKRD40, TPM3, CFL1, ADAMTS4, PTPN3, TRIOBP, MAFF, HEATR3, ATXN3, SSR3, PRXL2A, IL4R, RETREG3, PEDS1-UBE2V1, IL33R, TINAGL1, BRWD3, RRP15, ZC3H6, PHLDA1, LMX1B, JRK, EEF2K, ZNFX1, BLOC1S2, SPATS2L, SELENON, LIMD1, SNRPD3, TMOD3, JHY, FNDC5, MTCL3, S100PBP, SRSF9, ENAH, CPT1A, DERL2, CEBPZOS, CEP68, TAF1, ATP13A4, MAPDA, CHP1, SBNO1, LPCAT2, ICAM1, SLC35B4, VIM, NUDC, NYAP2, SHROOM4, SPTY2D1, KLHL5, ARSD, DCAF11, USP9X, AFAP1, RHBDL2, TMOD2, SHC1, ATP5PB, PSPH, INPP5B, HGS, ANGPT2, SIRPB2, SSBP2, UMPS, PTCH1, KIAA1191, PACS2, KIF3B, IP6K1, SOD2, SERINC3, MIF, ZNF391, SLU7

Column: 12987_2026_851_MOESM5_ESM.xlsx-Sheet1-Target
Genes (744): RNH1, KPNA5, PIP5K1A, SPATS2L, KIAA1549, SBNO1, PLXNA3, CX3CL1, ITPKC, GALNT6, PABPN1, POLM, BOD1L1, INTS2, TEN1, ROBO1, PAK2, RFTN2, NCOA7, PHLDA1, SLC35F2, PIN4, ZNFX1, ATP2B2, ELP3, ZNF598, PCNT, RBFOX1, FBXW2, EDN2, C11orf58, FDFT1, RAB11B, TMEM144, H2AC4, SNX8, SLCO2B1, RFXAP, CNST, HORMAD1, RAPGEF1, SLBP, ATG4B, PRXL2A, STAT5A, ME2, SCAF4, NAA25, PAMR1, DYNLT3, XPNPEP2, HS1BP3, NISCH, PSMA5, APLN, KLHL14, FBXO47, ADAM12, USF2, ANGPT2, RBMS3, HMG20A, IL4R, SLC4A5, HNRNPH3, FMNL1, TMOD3, MYO9B, CEP85, MARCKS, TBK1, RGS4, HECW2, ACVRL1, RMND5A, MAMDC2, TPGS2, LDLRAD3, STK16, CDS2, SHCBP1, PPP6C, TM2D2, CAPNS1, HARS1, DOK6, ASPH, CPT1A, ICAM1, ELK1, KLHL5, COG2, SIRPB2, EGF, ACTN1, LDLRAD2, KMT2A, PDE10A, CCND1, AIDA, ZNF362, TASOR2, UBTD1, ATN1, ZNF575, VPS13B, MYBL1, SMIM10L1, MRPL4, MIDN, RPA1, TNFRSF10B, SAMD4A, PHF13, POLR2A, RHOBTB3, STK11, FOSL1, MAP4K3, AFAP1L1, KPNA6, PPFIBP1, INPP5B, PHKA2, IL1B, PRMT8, TP53INP2, SCRIB, MAB21L1, DCBLD2, LYPLA2, JUNB, PEDS1-UBE2V1, LIMD1, CTXN1, CYP11B1, GBE1, IL32, PSMF1, HEATR3, DIPK1B, MTMR7, FKBP1A, RIMS4, ZC3H6, NRG1, GAB1, CRTC2, TPR, AKT3, NIPA1, IRS1, METRN, BABAM1, PRSS8, USP9X, LSAMP, IL33R, ATP6V1A, HFE, MAU2, ERG, GABPB1, URGCP-MRPS24, CAPN15, VEGFB, KDM4A, NFYA, RTF1, ATP1B1, CAPRIN2, SMIM14, AZIN1, RPL28, KATNB1, UBE2O, PPP2R2C, E2F2, ZRANB3, MYLK4, TIE1, ETF1, DNAL1, COL5A2, UBR2, LPCAT2, KIF3B, MAPK4, MAFF, USP28, TCF4, SH3BP2, ADGRL2, TBL1XR1, RNF26, CLOCK, VMAC, TDG, SPART, SLU7, SYNPO, PDE2A, LMX1B, LRPPRC, PLXNA1, ENY2, RTL4, TYMS, DCTD, TBCEL, PRRC1, RRBP1, TCF3, ZNF217, DELE1, GAA, VAMP3, PTPN3, CCDC32, TRAF3, ACAP2, CDC42SE1, DPY19L3, UFC1, SORD, PRAMEF18, IST1, ATP5PB, DPP9, USP32, PSKH1, RYR2, PCDH12, DEF8, RANBP3, HAUS6, PMF1, CHD3, NCAPG, SPTY2D1, ZNF358, BOP1, GABRA2, RTCA, WDR6, SCAMP3, SSR3, ADAMTS4, ZFAND3, SQSTM1, FKBP8, HOXC13, BMI1, CCDC42, PPL, AGAP3, SHROOM4, DUOX1, NEGR1, RHBDL2, HLA-B, ZSWIM7, ZBTB7A, PTPN6, ETS2, FRMD8, CRACD, NES, UNC5B, DDI2, MIF, GSS, HSPB8, TFPI2, HIVEP3, MLIP, UBE2K, EEF2K, KIF12, ISCA1, SZT2, EDN1, SMAD1, NFAM1, LYPD2, SYDE2, CSRP1, CAVIN3, PECAM1, MDK, EGR3, S100PBP, LRP3, UNC93B1, SASH1, PACS2, HSPH1, RAPGEF2, CISD1, TSC22D3, ZNF580, RHOBTB1, CACNB4, SOD2, BRWD3, AFAP1, H2BC21, AXL, PARD6B, DIS3, INHBA, DNAJA2, CENPB, AP1B1, HNRNPA3, ADGRA1, WASHC2A, OTUB1, TRIM8, ANKRD50, MAPDA, SURF6, EYA3, LIPG, C2CD5, SIN3A, PSPH, NCBP2, HSPA14, ZNF469, PANK2, GPX4, TDRD1, MADD, DFFB, DST, SIRPA, COMMD1, CAMK2D, ZNF496, NSF, SLC24A1, USP34, ADIRF, TPM3, JHY, SMOC2, ZC3H18, IL1RAP, AJUBA, BTNL9, ATP6V0E1, RRAS, DESI2, SCRN2, ANKRD1, ARHGEF17, HYAL2, KANSL1, STAT6, RESF1, EHD2, RBM20, COMMD3-BMI1, UBE4B, GAB2, PLEKHO1, ZNF79, CCDC93, PDHA1, SLC45A4, CEBPZOS, ABCG4, PUS1, GOLM1, BSCL2, NEMF, IDS, ZNF451, SNRPD3, NCDN, GNB1, BLOC1S2, CLPTM1, CHP1, DDX3Y, FEZ1, RCN3, CLIC1, KTN1, DAZAP2, ST8SIA3, ICE2, EIF5A2, SELENON, MRPL43, ING4, MMRN1, CDCA7L, TRAK2, MIEF1, CCDC86, RASA3, RPL36A-HNRNPH2, NRCAM, ALAD, LRRC27, MRI1, NUDC, TTYH3, CTBP1, ATP6V1G2, ZNF391, MICAL3, UNC13C, MDH1, PYCR2, ABCA3, ZNF287, RCC1, PSMD6, ZCCHC17, GPALPP1, KRTAP10-7, SPRN, GLIPR2, CD40, CCPG1, TINAGL1, TMOD2, CSK, TAF1, MFNG, ATAD2, DBNDD1, LRRC1, NFIB, PRR13, ACSL1, SBF1, CLEC16A, CHP2, RFC5, BTN2A2, ALDH3B2, MON1B, POLR3G, EPS15L1, HELQ, TESMIN, LRRC59, CUTC, PKP4, LNX2, CDK11B, THUMPD1, ERBIN, TBC1D9B, SLC9A1, CEP68, TARDBP, MIDEAS, KCNAB2, SELP, SOWAHC, UNK, ARHGEF10, KDM1B, NRBP1, ATP13A4, ENOSF1, RGS5, IFT80, DDX54, SLTM, ADGRE3, FARSA, LIMA1, CAST, GABBR1, EMCN, PDHB, GAS2, RRP15, PPP1R18, ZMIZ2, GOSR2, KBTBD8, HOXB7, TRAF7, NEO1, AMFR, TBCC, ZNF473, CSE1L, MOB1B, PGK1, NRAS, CADM2, RBM12, RALA, CRIP2, XK, NBEAL2, ITGB1BP1, PLPPR2, EPB41L1, DNAAF11, KIAA1191, SLC37A4, VEPH1, PDLIM7, UAP1, CMTM7, ANKRD40, ROBO4, AGGF1, SOX13, DENND5A, NIN, MEF2A, ENAH, STMN2, CMPK1, HNRNPDL, MTCL3, DARS1, PLEC, FAM204A, ELAPOR2, NDC1, SDC3, KRABD3, NXPH3, UEVLD, SFMBT1, TRPM5, CDC42BPB, PCDHB11, UBE2A, RAP2A, CCL16, UTRN, MTMR6, EPPK1, PHC2, STARD10, ALCAM, MCTP1, OXSR1, JRK, MNT, ZCCHC2, LAMA5, ABCB5, ATXN3, PLXDC1, DDC, ZNF678, ABCF2, CBLN2, TULP1, TTL, SSBP2, MTMR9, B3GLCT, SLC35B4, ITGA5, YAF2, HIP1, MSL1, NARS1, JCAD, NUDT13, PPIL2, AGPAT5, APPBP2, ANGPT4, MAP3K11, SRGAP2, MCM10, ARSJ, ADGRF5, CNNM4, UBE2F, CSNK1E, IP6K1, TSEN34, ETV5, HGS, SEC31A, ZMYM4, SERPINB9, AMBN, ATP6V0C, ARIH1, MRPS11, RETREG3, IL6ST, COL5A1, PTPRT, CD14, MFHAS1, RAB6D, HHIP, SLC5A1, C1QTNF1, RGS12, KPNA2, PPP1R10, PCBP2, CCAR2, MED24, PDGFRB, SALL2, EFTUD2, CEP57, TOP1, RBFA, PTGS2, FBXW5, PPP1CB, DPH5, QSER1, FNDC5, ZBTB44, USP31, SHC1, NID1, AKAP13, ACACA, RNF214, NCR3LG1, FOXN2, GASK1B, ARFGAP3, SLC7A2, PPP1R37, ARMCX3, TPTEP2-CSNK1E, CSTB, PDLIM4, TBC1D9, SNRNP200, TRIOBP, ATXN7L3, ST13, EIF2S2, CHAF1A, PIKFYVE, BBLN, PEX19, PITPNB, ZFYVE1, DGKH, RND1, URM1, RABGAP1, MMRN2, CSMD2, FBXO21, UMPS, RELL1, HEG1, HRH2, THOP1, HUWE1, PKIG, RPL13, TLCD3A, CLIP1, MYO1C, SERINC3, MPV17, MSN, NSMAF, TBCD, GIGYF2, BCL2L2-PABPN1, CLTC, SLIT1, RERE, NR3C1, TMED2, PTPRS, RNF123, MAPK1IP1L, PSG8, SKA2, CDC42SE2, MTPN, TRA2B, CFAP53, FNDC4, CPEB2, CSF3, CFL1, MBTD1, ATP7B, GNG5, TANC1, GID8, DYRK1A, CCN4, NYAP2, RAN, JAG2, RTN4RL1, DERL2, PAK4, PRR12, DCAF11, TMEM253, CEBPG, FYCO1, OSBPL8, EIF4G3, ZCCHC3, FRG2C, MYO1B, NET1, SBNO2, CSF2RB, TAOK1, DOHH, USP39, KIAA1549L, ZDHHC14, BMP15, RGS3, ATF6, NAV2, PTCH1, CABLES1, ZFTA, ARSD, DOCK1, ABCD4, STAU1, SERTAD1, NTMT1, SETD7, GLUD1, RIPK2

Column: 12987_2026_851_MOESM6_ESM.xls-Upregulated_mRNA-Gene
Genes (427): CTBP1, KPNA2, ETS2, SMARCA1, ISG15, MAFF, EIF4G3, ISCA1, DAXX, SLC35F2, PAK4, CSNK1E, S100PBP, COMMD3-BMI1, CIC, PANK2, C11orf58, ZC3H18, PCDH12, GAB2, LDLRAD3, ANKRD1, AKAP13, UPP1, OXA1L, TRAK2, DEK, ACVRL1, CEP57, HUWE1, SDHB, NXPH3, CNNM4, ACSL1, BMI1, CKAP2, SLC4A1AP, SYNE1, OTUB1, KATNB1, SERTAD1, NFYA, PELP1, RFC5, ANKRD40, LTBP4, ERG, SMIM14, UMPS, POLR2A, ROBO1, CUL1, URM1, DDX3Y, MIS18BP1, CAPN15, FKBP1A, CFL1, ZNF451, GBP1, WDR6, NES, CSF3, PSMB10, PPFIBP1, RANBP3, PDE2A, TBK1, PDLIM7, PMF1, PSMA4, STARD10, RBM12, DPH5, CENPB, AMBN, UQCR10, CSNK2B, GSS, HGS, DST, MARCKS, ABCA3, CPT1A, DENND5A, DPY19L3, CAPRIN2, PRKAR1A, USP9X, SNRPD3, SYF2, SRSF9, FOSL1, ZNFX1, NISCH, TNFAIP8, RPL28, TAF9, IL6ST, YIPF3, MSN, NSMAF, LAMA5, SMPD2, MCCC1, NICOL1, KCNAB2, MDK, RNF26, GIGYF2, DDX54, NBEAL2, MEF2A, NBAS, TPR, CENPT, RPL36A-HNRNPH2, IFI27, ENAH, RAB1A, WASHC2A, SLU7, MDH1, SHC1, CCT8, SNX8, CDS2, SNRPG, RBM27, GAA, CHD3, GNB1, PLEKHO1, KDM4A, DAZAP2, DELE1, CAST, DERL2, SSR3, PCBP1, MYO9B, NID1, DOCK1, RND1, CSE1L, ATN1, HNRNPDL, TSC22D3, FOXN2, PCNA, MCM10, EYA3, CSK, STK16, UBD, NUDC, MRPL18, KTN1, BEX4, ABCF2, RAN, RNH1, SCAMP3, APLN, PEDS1-UBE2V1, ACACA, TYMS, ADGRL2, KMT2A, AZIN1, SZT2, BRWD3, SQSTM1, IL4R, PHC2, PPP6C, HSPH1, SBNO2, ERBIN, CDC42SE2, JAG2, ZFAND3, ZDHHC14, TBC1D9, NIPA1, PTGS2, FYCO1, FKBP2, DYM, TCEAL9, JUNB, HARS1, KIAA1191, GASK1B, ATP5PB, CCL2, NRCAM, PSPH, SLC9A1, SRGAP2, PPP1R37, ZBTB7A, ADIPOR1, PSMF1, NSF, TM2D2, NDUFB11, KRTCAP2, MIF, CMTM7, CDC42SE1, HNRNPH2, ADGRF5, HEATR3, ARSJ, PLA2G4C, NAA25, SNRPD2, NCBP2, AIP, ARFGAP3, TRIOBP, SOD2, C1QTNF1, CEBPZOS, PEX10, BOP1, AP1B1, MYO1B, FRMD8, ASPH, ZNF287, RNF123, TBL1XR1, USF2, KLHL5, MAP3K11, RAB11B, LIPG, PAFAH1B3, PLEKHA4, SLCO2B1, FAM50A, IL4I1, PKIG, NCDN, MFHAS1, PRR14, CLPTM1, ZCCHC17, GBE1, KPNA6, PSMA6, ROBO4, DDX39A, MYBL1, PDHB, CX3CL1, AKT3, STAT6, SNRNP200, SAMD4A, EIF5A2, BCL2L2-PABPN1, TESMIN, PITPNB, TRIO, COX7B, ZSWIM8, ADRM1, CDC42BPB, SMIM10L1, EPRS1, NFIB, PSKH1, CASP4, TRAF7, BABAM1, TEN1, NET1, PRR13, RRBP1, TAOK1, PDHA1, LIMA1, DNAJC2, GID8, PIH1D1, IFNGR1, SLC35A5, RMND5A, NUP205, AIDA, SERINC3, TP53INP2, CLIP1, CHP1, TPGS2, MIDEAS, ANKRD50, SLC7A2, SLTM, SPTY2D1, RCN3, PPM1G, USP32, PCNT, ATXN7L3, FDPS, TPM3, PKP4, UEVLD, RALA, MTPN, LRPPRC, NUP210, NEMF, TPTEP2-CSNK1E, TAF1, B4GALT3, ITPKC, THOP1, RASA3, SBF1, RPL23A, MIDN, RRAS, DDI2, FMNL1, FARSA, STAU1, UXS1, SPATS2L, ELK1, NCR3LG1, PDHX, USP39, VAMP3, PIP5K1A, PSMA5, NR3C1, CNST, JRK, TRA2B, TFPI2, PPP1R18, GLUD1, ADAMTS4, ENY2, HECW2, AFAP1, NIN, CD40, LRP3, ATP5ME, TCF3, HOXB7, METRN, MRPS24, UNC93B1, NCAPG, TRAF3, MSMP, NDUFB5, BTN2A2, EIF2S2, CEBPG, PDLIM4, OXSR1, SCRIB, USP34, MON1B, HNRNPH3, STAT5A, GGNBP2, TXNL4A, PHLDA1, HLA-B, JCAD, SP100, CXCL2, TCF25, ABCB7, CCAR2, BOD1L1, RAPGEF1, UBTD1, NDC1, TTYH3, ARHGAP11A, UNK, NARS1, ICAM1, SIN3A, AGAP3, ZMYM4, CMPK1, KIF3B, MAU2, CLOCK, DESI2, MFNG, PLPPR2, NDUFB2, STK11, SLC35B4, UBE2K, ABCD4, FKBP8, CRTC2, RIPK2, PTPN12, SIRPA, SMS, PYCR2, SBNO1, NRBP1, PABPN1, DEF8, EFTUD2, CISD1, IL32, ATP1B1, GOSR2, FAM111A, DNAJA2, B3GLCT

Column: 12987_2026_851_MOESM6_ESM.xls-Downregulated_mRNA-Gene
Genes (285): OR9A4, GPX4, RCC1, RETREG3, MAP4K3, TCF4, TMEM144, RGS3, ZNF678, PPIL1, GPR87, VMAC, XPNPEP2, LRRC1, JHY, ARSD, PEX19, MPDZ, MTCL3, CEP85, PPP1R10, LHFPL6, FNDC4, SELENON, GABRA2, SDC3, CFAP43, HAUS6, PTPRT, YAF2, PRXL2A, FCRLB, EGR3, CRACD, H2BC21, ZNF358, SELP, SLBP, CCDC42, TRPM5, BFSP1, FEZ1, PRKD2, PRMT8, SLC5A1, SIRPB2, BMP15, ZC3H6, IL1RAP, HS1BP3, SFMBT1, RBMS3, GPATCH1, GSG1L2, PAPSS1, DGKH, ATP2B2, SURF1, LRRC71, ANKAR, EPPK1, DOCK10, MTMR9, KIF12, BLOC1S2, SENP7, UNC5B, PIN4, TMOD2, RHOBTB1, UBE4B, RAPGEF2, FNDC5, CAVIN3, DOHH, ZFYVE1, DUT, RRP15, MAPK4, SSH1, ISOC1, COMMD1, IST1, CSMD2, TTLL5, SOX13, EPS15L1, MRGPRX1, SPRN, RIMS4, TADA2A, TBCEL, ELF1, BCL2L12, ITGAD, GPR151, CUTC, KBTBD8, OR52L1, AFAP1L1, OR5K2, CTBP2, AGGF1, BMPR1A, UBE2O, ACTN1, TOP1, NDUFS8, H2AC4, HFE, TDG, PAMR1, LYPD2, POLR3G, MRPL43, DCAF11, OR2C1, IL38, PACS2, HSPB8, RYR2, ZNF362, ANGPT2, KLHL14, ARHGEF17, HOXC13, ING4, ZNF575, IL40, TSEN34, PTGR1, SNRPC, CDKL5, PCBP2, SMOC2, NCOA7, KIAA1549, DNAAF11, SSBP2, COL5A2, RPS6KA5, HYAL2, LIMD1, OBSCN, ATP7B, RTL4, VIM, EEF2K, DPY19L3, SLIT1, CYP11B1, NEK11, VEGFB, PTPN6, PRSS8, EMC2, CBLN2, UBR2, FRG2C, NOBOX, APPBP2, ST8SIA3, ELAPOR2, PPP2R2C, TMOD3, DOK6, ALDH2, ZRANB3, HOMER3, MBTD1, HRH2, PIKFYVE, CCN4, NYAP2, HORMAD1, MIEF1, CCDC32, SOWAHC, ADIRF, TULP1, EEF1D, KRABD3, PDE10A, JMJD1C, PRAMEF18, COL6A5, RBM20, ZCCHC2, DYRK4, ADGRA1, FAM156A, TDRD1, CFAP53, PRPF31, UFC1, B4GALNT2, STMN2, WDR62, MYH8, INPP5B, CD14, CLEC16A, ARIH1, BBLN, PSG8, AMFR, RFXAP, UNC13C, ZFTA, RHBDL2, LMX1B, ZNF391, EMCN, IL33R, PTPN3, PTPRS, HSPA4, RFTN2, FBXO47, CABLES1, KPNA5, LPCAT2, SNRPF, ZNF169, GCNT3, RBFOX1, ATP6V1G2, HIVEP3, EDN1, BTNL9, CAPN2, AXDND1, PTCH1, KANSL1, DBNDD1, ZNF217, MAPDA, FAM204A, VEPH1, ABCA10, SCRN2, GAS2, CTXN1, SHROOM4, DUOX1, POLM, TINAGL1, DNAH6, MCTP1, IP6K1, SNRPE, FABP5, ZNF79, MYLK4, KDM1B, RAB6D, MAMDC2, CACNB4, GPALPP1, CEP68, XK, TMA7, ABCG4, GABBR1, MNT, ATP13A4, NFKBIA, SLC24A1, MYH13, MICAL3, HTR3D, PPP3CC, PIGP, ZNF469, GPR142, LRP5, RNF214, HEXD, ALDH3B2, SDCBP2, KIAA1549L, ATXN3, DYNLT3, LXN, CPEB2
